Paper: PMC11465848
Gene lists read by software from the paper's tables and supplementary files (Rummagene). Names were converted to human gene symbols, whatever the organism studied; row order is not kept.

Column: 12974_2024_Article_3243.nxml-Table_2-Antibody
Genes (7): UCHL1, TSG101, PDCD6IP, CD9, CD63, CX3CR1, FLT1

Column: 12974_2024_Article_3243.nxml-Table_3-Description
Genes (9): UCHL1, TRAF6, MAP3K5, HIRA, DOCK4, PEX14, DAB2IP, FLT1, DGCR2
